Paper: PMC10216648
Gene lists read by software from the paper's tables and supplementary files (Rummagene). Names were converted to human gene symbols, whatever the organism studied; row order is not kept.

Column: cancers-15-02828.pdf-1-Ligand
Genes (5): ABCA1 ADAM23 AKT1 GATA3 SFRP1
